Paper: PMC4200700
Source: Rummagene, which extracts columns of genes from supplementary tables. Genes are given as human symbols even where the study used another organism, and not in the table's order.

Column: TORJ-8-29.nxml--Unnamed_1
Caption: **1**  Summary of the reported genes associated with SScHLASTAT4CD247TBX21PTPN22TNFSF4IL23RIL2RAIL-21SCHIP1IL12ACD226BANK1yesPLD4replicated in a single studyIRF5TNFAIP3inconsistent reportsnoFASITGAMCAV1MECP2DNASEIL3PXKNOTCH4RHOBKIAA0319L
Genes (20): STAT4, IRF5, PLD4, ITGAM, KIAA0319L, TNFSF4, CD226, FAS, TNFAIP3, PTPN22, IL23R, NOTCH4, CAV1, CD247, IL2RA, RHOB, MECP2, PXK, BANK1, TBX21
